Paper: PMC11349760
Source: Rummagene, which extracts columns of genes from supplementary tables. Genes are given as human symbols even where the study used another organism, and not in the table's order.

Column: 41467_2024_51304_MOESM2_ESM.pdf-13-Gene
Genes (26): NPS, MRC1, AHSG, LAMC2, TNFRSF10B, IL33R, SERPINA4, TNC, PCDHGA10, VSIG4, HAVCR1, GOLM1, RBL2, NTN4, BCHE, SPP1, EVA1C, RNASE6, MZB1, SERPINA5, SERPINA3, VWA1, CEACAM8, PLA2G2A, CLEC4G, SAA2

Column: 41467_2024_51304_MOESM2_ESM.pdf-14-XEDAR
Genes (15): STX12, RELT, FSTL1, KITLG, IL6, NNMT, C5, STX8, TIMP1, LPL, OLFM1, DFFA, FSTL3, CBLN4, MARCO

Column: 41467_2024_51304_MOESM2_ESM.pdf-14-EDA2R
Genes (28): LILRA5, DFFA, CDH3, MARCO, FSTL3, IGFLR1, CLSTN3, EPHA10, PCDHAC2, KITLG, SERPINA1, PRSS22, STX8, HEXB, APOA1, BAMBI, CBLN4, OLFM1, TIMP1, NECTIN2, RELT, NNMT, PRSS8, IL6, FSTL1, LPL, C5, STX12

Column: 41467_2024_51304_MOESM2_ESM.pdf-15-CHAD_1
Genes (28): ATOX1, PSPC1, BAGE3, CELA1, GSN, PCDHGA12, B2M, COA4, SCARF1, TXNDC5, ANTXR2, ACP5, COL6A3, ITIH4, NRP1, MAN1C1, USP10, C1QTNF1, CD58, LILRB2, ADAMTSL2, CLEC3B, SULT2B1, CALCB, APOA4, HLA-G, SAA1, SFRP5

Column: 41467_2024_51304_MOESM2_ESM.pdf-16-ANGPT2
Genes (29): HOPX, SHANK3, PIGR, MAP2K4, EHD2, COL28A1, WFDC2, INHBA, FBLN5, HYOU1, KLK7, GDF15, RBP5, ROR2, PSG9, TCEAL5, CSTB, ALDH7A1, AGRN, SECTM1, SLAMF6, KLKB1, DDR1, DBI, LMAN2, HTRA1, NTN1, BMPER, ITIH3

Column: 41467_2024_51304_MOESM2_ESM.pdf-17-IGFBP4
Genes (29): EWSR1, BICDL1, TNFRSF1A, EFNA1, CCDC126, KIF3A, CACNA2D3, SPRN, COL11A2, PLEKHB1, RBFOX2, SPINK9, NPPB, CD163, CCN1, GAS6, PCSK2, THY1, HAVCR2, CA6, AFM, FGL1, RANBP3, CDK5RAP3, C1QTNF3, THBS2, OIT3, MYOC, TXNL4A

Column: 41467_2024_51304_MOESM2_ESM.pdf-18-LMNB2
Genes (8): TSEN15, HNMT, DPEP2, PLAUR, TNFRSF1B, YAP1, SCCPDH, GABARAP

Column: 41467_2024_51304_MOESM4_ESM.xlsx-Supplemental_Data_1-Unnamed_3
Genes (154): C5, PLA2G2A, WFDC2, TNFRSF1A, MRC1, ATOX1, BMPER, BICDL1, CELA1, THBS2, STX12, HNMT, ITIH4, PLEKHB1, ROR2, PCSK2, ACP5, MZB1, NRP1, THY1, VSIG4, OIT3, SERPINA5, MYOC, SAA2, YAP1, LILRB2, PRSS22, TXNDC5, SFRP5, EPHA10, EHD2, RBFOX2, HOPX, NPS, CCN1, CSTB, COL28A1, EWSR1, BAGE3, ALDH7A1, CALCB, CD58, CLEC3B, NPPB, LPL, B2M, CLEC4G, EFNA1, SCCPDH, FSTL3, GDF15, ADAMTSL2, ANTXR2, DDR1, HYOU1, EDA2R, TCEAL5, CACNA2D3, IGFBP4, LRIG1, TNC, GSN, USP10, EVA1C, DPEP2, ANGPT2, SPRN, LMNB2, LILRA5, DBI, AHSG, AGRN, CCDC126, HAVCR2, IGFLR1, APOA4, COA4, SPINK9, CLSTN3, COL11A2, FBLN5, KLK7, RBP5, KLKB1, RNASE6, SCARF1, PCDHGA10, CDK5RAP3, KITLG, C1QTNF1, NTN4, HTRA1, MAP2K4, C1QTNF3, TXNL4A, NECTIN2, MAN1C1, GABARAP, SPP1, PCDHAC2, SAA1, PIGR, CHAD, KIF3A, TIMP1, CD163, SHANK3, PLAUR, PSPC1, SERPINA4, PSG9, OLFM1, COL6A3, CDH3, PRSS8, LAMC2, APOA1, PCDHGA12, NNMT, BCHE, RELT, TNFRSF1B, HAVCR1, LMAN2, GAS6, TNFRSF10B, ITIH3, IL33R, CEACAM8, SLAMF6, FGL1, RANBP3, FSTL1, GOLM1, SERPINA1, HLA-G, IL6, MARCO, NTN1, AFM, TSEN15, INHBA, SULT2B1, RBL2, STX8, CA6, BAMBI, SERPINA3, HEXB, DFFA, VWA1, SECTM1, CBLN4

Column: 41467_2024_51304_MOESM4_ESM.xlsx-Supplemental_Data_4-Unnamed_2
Genes (121): HAVCR2, NTN4, SPP1, ACP5, LRIG1, LMAN2, RBFOX2, GAS6, SECTM1, PLAUR, PCDHAC2, PLA2G2A, CDH3, NRP1, SHANK3, KLKB1, MAP2K4, SAA2, HOPX, TXNDC5, BAMBI, NTN1, GOLM1, IGFBP4, HTRA1, KIF3A, CLEC3B, BAGE3, RNASE6, SAA1, EDA2R, NPS, AHSG, DBI, ANTXR2, VWA1, IL33R, RBL2, MRC1, WFDC2, SCARF1, MYOC, PCSK2, C5, FGL1, SPRN, CALCB, HLA-G, BCHE, PIGR, CACNA2D3, ITIH4, ITIH3, C1QTNF1, BMPER, LILRB2, FBLN5, KLK7, ATOX1, OLFM1, COL6A3, CD58, IGFLR1, SERPINA3, EWSR1, HAVCR1, SERPINA5, PCDHGA10, AGRN, OIT3, EPHA10, TNC, CD163, ADAMTSL2, IL6, COL11A2, SLAMF6, NNMT, NPPB, ANGPT2, TNFRSF1B, PCDHGA12, CELA1, PRSS22, FSTL3, GDF15, CHAD, THBS2, MZB1, CCDC126, C1QTNF3, SULT2B1, SERPINA4, LAMC2, KITLG, SERPINA1, DPEP2, ROR2, STX12, CLSTN3, CCN1, CEACAM8, B2M, STX8, NECTIN2, MAN1C1, TNFRSF1A, FSTL1, APOA1, COL28A1, BICDL1, APOA4, AFM, PSG9, CBLN4, GSN, CLEC4G, LILRA5, SPINK9, RANBP3, RBP5

Column: 41467_2024_51304_MOESM4_ESM.xlsx-Supplemental_Data_6-Unnamed_1
Genes (131): PSG9, SCARF1, CCN1, TXNDC5, AGRN, SERPINA1, NPPB, NNMT, KLKB1, C1QTNF3, RBL2, C1QTNF1, CLSTN3, LMAN2, TNFRSF1B, BAGE3, CLEC3B, CALCB, GDF15, NECTIN2, PRSS22, HOPX, COL11A2, PLAUR, DBI, CHAD, IGFLR1, TNC, OIT3, LRIG1, AFM, FGL1, C5, INHBA, BMPER, EDA2R, LAMC2, ATOX1, PRSS8, KITLG, MRC1, RBP5, MAN1C1, ROR2, BAMBI, SAA2, IL33R, IL6, ANTXR2, AHSG, GAS6, SLAMF6, LILRB2, THBS2, APOA1, COL28A1, PCDHGA12, IGFBP4, MARCO, CD163, RANBP3, TNFRSF10B, EWSR1, NTN4, BICDL1, B2M, NTN1, TNFRSF1A, CDH3, HAVCR1, HAVCR2, SHANK3, CLEC4G, RNASE6, CD58, SAA1, CCDC126, PCDHAC2, FSTL3, LILRA5, GOLM1, SECTM1, CEACAM8, PCDHGA10, SPP1, CELA1, ITIH4, PCSK2, APOA4, ANGPT2, CA6, RBFOX2, HEXB, SPRN, HLA-G, PIGR, NPS, DDR1, SULT2B1, SERPINA3, ACP5, EVA1C, PLA2G2A, SERPINA5, CACNA2D3, BCHE, FBLN5, VWA1, EPHA10, STX12, MYOC, RELT, STX8, KLK7, NRP1, GSN, DPEP2, MAP2K4, TIMP1, WFDC2, ADAMTSL2, FSTL1, HTRA1, ITIH3, COL6A3, KIF3A, SERPINA4, OLFM1, GABARAP, CBLN4, SPINK9
